Source: Rummagene, which extracts columns of genes from supplementary tables. Genes are given as human symbols even where the study used another organism, and not in the table's order.

Genes (5): CGB1 CGB5 CGB7 CGB8 LHB
Column: 1471-2148-8-195.nxml--Gene
Caption: two in LHB, two in CGB8, three in CGB5 and CGB7 and four in CGB**1**  Maximum likelihood estimation of ω (= dn/ds) values by PAML analysis and amino acid divergence in human and chimpanzee orthologous genesLHBCGB1CGB5CGB8CGB7

Paper: PMC2478647
